Gene lists read by software from the paper's tables and supplementary files (Rummagene). Names were converted to human gene symbols, whatever the organism studied; row order is not kept.

Genes (13): IGFBP2, PER1, GNPTG, ACTB, HNRNPA1, KLKB1, HSPD1, DHX15, CHMP5, GON4L, SMARCD3, SMYD2, FAHD2A
Column: 13075_2016_Article_1135.nxml--Antigen
Caption: 13 antigenic targets. Fold changes ranged from 1.1 to 1.8 as outlined in Table **2**  Intersect of significantly increased IgG-autoantibodies in independent cohorts of patients with seronegative RA (cohorts B- and C)SymbolGNPTGHNRNPA1ACTBHSPD1PER1SMARCD3SMYD2IGFBP2KLKB1GON4LCHMP5DHX15FAHD2A

Paper: PMC5059912
